Paper: PMC4914109 (part 3 of 3)
Source: Rummagene, which extracts columns of genes from supplementary tables. Genes are given as human symbols even where the study used another organism, and not in the table's order.

Column: supp_gkw263_nar-03094-met-n-2015-File009.xlsx-Table_S4-Unnamed_12
Caption: SUPPLEMENTARY DATA
Genes (1018): CPED1, ANKRD17, PRXL2A, NLRC3, ATMIN, MRPS15, KANK2, RPL15, FGFR2, MXRA7, PPP2R1B, CCAR2, NUCLEOLIN, LBH, ACTR6, CMC1, HINT1, PTPRB, DDR2, CD36, CEBPZ, CCN1, SCP2, CYTIP, ATP2B4, NRIP1, CAPZB, ACO1, CXCL14, SAMD3, CDC42SE2, NEMF, CD38, ATL2, LPP, CDK19, CFAP70, EIF4G2, NCOA4, PIP5K1B, NTRK2, PDIA3, SGCE, SIK2, FAM13A, SLC20A2, GSTM4, SPTBN1, SARAF, ANOS1, ADGRG3, RNF170, ANTXR1, SLC6A12, DOCK1, SLC24A4, GGCT, HSPB7, NOVA1, APLP2, PDIA6, ADTRP, EIF5, HIPK3, DOK3, TMEM245, SLC46A2, LETM2, DROSHA, LTBP4, S100A8, C1orf54, SEPTIN7, SLC4A1, SCLT1, SORT1, FBXO9, POLN, FAR1, RAB27A, GRK2, CCM2, IGSF6, CD59, DZANK1, ACTN4, NQO2, CELF2, PLAAT5, GYG2, LPAR6, QDPR, C1S, PCMTD1, LIFR, TLR10, PHOSPHO1, CD81, PHF10, PHYKPL, TBXAS1, SLC26A8, ST13, SLC19A3, PTCH2, GSTM5, SULT1A1, NECAB3, SPX, RRAGD, PARP14, EMP1, CAMK2D, CEPT1, HTRA1, ASAP3, C14orf39, DNAJA1, QTMAN, PRSS23, NDUFB6, RPL18, HADHB, AFDN, KMO, FGF2, PIK3CA, SBDS, CCDC80, ADIRF, MLKL, AURKA, CCDC40, TM7SF2, ACP3, KIFAP3, PDZD2, NFIA, CSDE1, LRRC34, MYB, NEK7, AARS1, RPN2, SLC25A37, NELL2, PPP1R1A, UBE2Z, TCF4, HDLBP, APOLD1, TMLHE, PLCL2, UGP2, PTPRA, ZNF544, TFE3, GSKIP, TWSG1, FAM114A1, TRDN, ADAM12, DTWD2, PSMB7, AKAP12, PSMB5, PSMB9, ACER3, WDPCP, OPTN, PPP6R3, TOM1L1, MXD3, SREK1IP1, PCNP, SLC37A1, TKT, RPS13, HSPA8, GAREM1, ENPP1, DYNC1I2, S100B, TMEM40, PEX2, CFLAR, ZNF595, NFIB, KDM2B, RANBP17, CLCN3, PDE3B, ETFRF1, DHDDS, MGST1, GRK3, ASAP2, CCDC69, TMED10, ABCC9, G6PC3, RTN4, SNX19, HBD, COPZ2, ECT2, SEPTIN2, APOD, ITGB3BP, RMDN1, MRPL51, PFKFB3, TOR1AIP1, CD247, PTPRS, ARHGAP30, TIE1, NECTIN3, ZBTB49, SLC26A6, GPAM, TMEM59, SCUBE2, DAPP1, GPD1, CCDC3, FNDC3B, SLIT3, SYTL2, PXDC1, EMC3, KPNA4, BTBD1, SH3D19, ALDH1L1, HACD2, MEIS1, SAFB2, TMEM63B, CDKL1, PCYT1A, PIP4K2A, METTL2B, CPE, SCML4, TFPI, PAM, PSMB1, PALS2, KCNMB1, PDCD6IP, TRIM58, PRKCB, PLRG1, WAS, GSN, BASP1, PTPN11, ZCRB1, TIMM23, RPL30, CDKN2C, MTA3, STPG1, MYH10, KTN1, KRCC1, ARPC2, APBA2, IARS2, SLC2A4RG, ANXA1, FASN, UBXN7, WWC1, PRKACB, SMARCA2, IGLL5, DMAP1, CCNG1, EIF3A, EPB41, PICK1, TRERF1, HECTD1, ADI1, NQO1, GPR34, ANTXR2, TMEM106B, THSD7B, NRCAM, SLC39A9, IRAG2, SSR3, CYP4F3, HMGN1, NF1, NDUFAB1, LIMCH1, RHOBTB3, DLD, NFIX, ZBTB44, NT5C3A, EPAS1, GPD1L, ZNF507, CLEC18C, AMOTL2, SLC7A10, KCNIP2, PHTF2, CHL1, ABTB1, EHBP1, SLC4A10, CD300E, OSBPL8, SPP1, GALNT2, ZNF655, PROK2, VGLL3, LOXL1, HGSNAT, OLFM1, KCNQ1, CHST11, MEI1, RPL4, CLSTN2, SH3BP1, ZC3H12D, PTPN21, MDFIC, TSPAN12, RDH10, CDH1, DCN, INPP4B, TMEM98, ACACB, ADD3, TUT7, CAB39, NLGN4Y, ZC3H6, PLAAT3, CACNA1E, B2M, CADPS2, PRDX4, CCAR1, HEMGN, TSPAN3, IFT22, ZNF91, FMO2, ANKMY1, NACA, ITIH5, FRMD4A, PWP1, ZPLD1, MYCBP2, SEC63, FSTL1, FCGR2B, COP1, IL32, EYS, APCDD1, IFI27, FBXL2, HSPA9, VOPP1, C3, RAD51C, PIGF, ALAS2, DUSP5, UNC13D, IL1B, BTG1, CEP112, NUP58, CCT7, ANXA7, RWDD4, NDUFAF6, CD6, TMEM135, LPL, TANK, PRKAR2B, CDO1, FUNDC2, SCARB1, SAMM50, COL17A1, ST3GAL2, CEACAM3, SEMA4A, CLPTM1L, ELAPOR2, SNTA1, ZNF217, TC2N, ADA2, PSMD12, MATN2, FMOD, CD164, LHFPL6, EPB41L2, XPO1, OLA1, STAG2, CRYAB, LGALS1, IKZF3, RHOA, FHL1, LDHB, PRPF3, NOTCH2, SIAE, AAK1, PPP2R2B, CMTM2, ACSS2, AKT3, TMEM64, RNF38, TNS1, CHD9, ANKRD13A, HNRNPK, SELENOF, VWF, FAT1, ITM2B, TRAPPC12, ZNF532, BMPR1A, CCDC47, NLRP12, ANXA6, SERPING1, MMUT, SIX1, SKIL, EIF3M, RASGEF1B, STK26, CCDC50, LPCAT2, SEPTIN4, SERPINF1, S100A10, BPNT2, ANAPC13, DPP4, REEP3, ZNF141, CUL4A, BBIP1, FOXN3, CHRDL1, C1RL, GTF2F2, CDKN2B, OSTM1, ELOVL5, AHNAK, ST14, ZNF680, SEPTIN11, BLTP1, KAT2B, GNA11, OXCT1, PHLDB1, H3-3A, TMEM37, ACSL1, TCERG1, SRPX, LRBA, ATOSA, PRDX6, CDC42, VMP1, SLC1A3, IMMP2L, SULF2, MAN1A1, TGFBR3, ARHGEF12, OLFML1, ADGRE3, CDC42BPB, GKAP1, MORF4L1, PTGER3, IGFBP5, SIM1, RIN3, PLIN1, NOL4L, SPARC, NLRP1, TREML2, LMO4, ZSCAN31, COL1A2, EPHA4, ARHGAP20, FCER2, LRP6, FCGR3B, SDCBP, DENND1B, CTTN, FN1, ANKRD55, GDI2, TRMT61B, ALDH2, SPOCK1, IFIT2, EGLN3, C7, TBX15, COL4A1, PRKAG1, PDGFRA, IRAK3, YWHAB, CLDN7, METAP2, UXS1, MBNL1, CAPZA1, PTPRM, DCBLD2, KANSL2, VPS35, SNRPE, MS4A3, OXR1, RCOR3, FBXO8, ARF4, HSDL2, ETFDH, HSD17B12, SSR1, YKT6, FNDC7, AP3S2, LRIG3, FKBP7, GTF3A, GTF2I, ADGRF5, PTPRE, ESYT2, MRPL42, EMC7, SLK, CAP2, PRXL2C, RABL3, RPL35, CTNNAL1, PCM1, ATXN10, DRAM2, RNF213, SEMA3C, S1PR5, KLHL24, CTNNA1, CORO1A, AP4M1, PSME3IP1, YPEL2, ZNF410, EFNA5, ZFAND6, DENND10, COX7A1, MFAP5, HSPE1, FYTTD1, NAV2, RND3, THOC7, CYRIA, DYRK2, EIF5A, NCKAP1, SLC25A16, ATF4, GOLIM4, WDR48, CTSC, RWDD1, CAPG, TAX1BP1, EFEMP1, RPL23, CALCOCO2, LPAR5, ARL6IP5, MRC1, ANXA2, RBMS3, FAM13B, CAV2, HBA1, GPSM3, PDE7A, SMAD5, CFAP36, TMEM14C, RBM4, DNAJC13, IPO5, LYST, WWOX, FFAR4, MICU2, ARHGEF25, EIF4E3, MSH3, CPM, SFXN5, COBLL1, PARVA, SLC35F5, PTPRF, ZMYND11, KATNAL1, TVP23B, EIF3E, SNX10, FAF1, CD226, GCA, CAV1, COPS7A, PPP2R5C, PSMD1, EFCAB14, RPS14, IGF2BP1, CNOT8, SNX13, ABI3BP, ENPP2, FAM3C, MPC1, PTK7, DENND1C, CNIH4, RGL4, RPLP2, PDCL3, OVCH1, ROBO1, MAOA, NIPSNAP3A, ASPH, IFI27L1, EVI2A, CDON, CHCHD2, ECHDC1, DMAC2, CFAP92, PTRHD1, EMC2, SELENOW, MMD, PSIP1, HMGN3, FBXO3, PARP15, EEF2, NRP1, MYL6, DNASE1L3, LDB2, ADH1B, ANXA3, TLN2, PTGR1, MAPKAP1, MID1, CREB5, SMIM14, SEC11A, TCEA3, CNIH1, IL7R, PDE3A, FBN1, SMUG1, YME1L1, ST7L, ZNF568, PTGS2, IMPACT, IGF1, LAMC1, NAB1, NOTCH3, FYB1, OSBPL1A, NUB1, PLA2G12A, GPC3, MTIF3, MARCHF7, SOS1, CAST, CDH5, MYL12A, SYNGAP1, GPX3, CPNE3, GGH, LAMA4, NRP2, NDUFB3, SLC66A2, CFH, TTC3, MPZL1, BHLHE41, EIF4E, NID1, MKNK1, MYBL1, SNX2, CANX, BTBD2, COPS2, ITGB5, PCBD1, CALM1, GNAI3, TBC1D9, RASGRP1, FAM117A, TMEM230, LRP1, GSPT1, BMP4, SAR1A, LAIR1, CAP1, DLG1, DEPP1, ALDH1A1, NF2, FERMT2, POLR2K, CNRIP1, CDC25C, SELENOP, CEP120, ITGB7, SNX5, PTPN13, PPP1R14A, HADH, MORF4L2, SFT2D1, CPNE5, TM9SF2, MANBAL, PRAM1, PLEKHA2, RAB2A, ASAH1, CD5, SEPTIN1, ANXA11, MGAT1, RNF180, REEP5, AZGP1, PIK3CD, ZC3H15, COL3A1, NOSTRIN, TTC12, TTC17, SGCB, A2M, CLASP2, POLD3, BRWD1, GNLY, NAP1L4, GYPE, PZP, PMP22, MCAM, ZMYM6, CNN3, ATP5MK, OBSCN, RBP4, DDX60L, GPATCH11, SH3TC2, NOX4, DST, IPO7, TREML4, CD55, TUBB2A, MSRB3, AFG1L, STXBP1, PDZD11, MRPL37, RTN3, UBE2D3, AMD1, PCK1, ATP13A3, ADGRA3, RPL9, TMEM9, CYB5A, RDX, RPL7A, ATL3, TAF9B, OCIAD1, HOOK2, OSBP2, CLU, FILIP1L, ZMYM4, PLCXD2, DENND4C, SPTAN1, TXNDC15, MTMR11, NFIC, CD8B, ANO2, SLC38A1, ZNF189, PTGFRN, PRPF40A, CTSS, RAB1A, SMC1B, SNCA, CCR7, SRPX2, HSPD1, GCLC, SZRD1, FPR1, ARFIP1, SLC24A3, TPRG1, SMARCC1, ANKIB1, DHCR7, ADK, SORBS1, LTF, SEMA4B, NET1, ACADL, USP33, CYRIB, EBF1, RAB6B, RAN, MEIS3, RIC8B, BPI, SUMO1, ELL2, MAP1B, FABP4, CEACAM8, NDUFS6, UROS, PPP2R5A, OGFRL1, EID1, PRRG4, UBAP2L, LIPE, ALPK1, PRKAR1A, SERINC3, PALM2AKAP2, GIMAP5, RPS6, TMOD3, USP53, PDE4DIP, SNCG, NDUFAF4, SHOC2, SEC61B, TBX2, ROCK2, CORO2B, DYNC1LI2, ACTB, PXDN, RBM25, LSM5, PDGFC, CD96, RPL32, VPS13C, IKZF1, RAI14, CIDEC, LOX, MYL9, CALD1, COL15A1, PSMC6, GHR, ELOC, ARHGEF6, RETSAT, TM9SF3, CALB2, ATP6V1B2, LAMB1, RIDA, GINM1, WAC, RNF212, CPPED1, DYNLT3, MS4A6A, PSMC2, SPRY4, IGSF10, STX18, TUBB1, PHF11, G0S2, RPS17, GPNMB, PRDX3, FKBP1B, NR1D2, AIFM2, PYGL, ARL8B, USP9X, SETD3, ANO3, GNAS, CCND3, FUBP3, SLC47A1, YLPM1, TMEM62, CTTNBP2NL, RETREG1, AP3M2, PPP6C, MARCHF1, DYNC2I1, RRAGC, LDHA, SHOX2, SNX6, PRAP1, C8orf74, PAAF1, CBFA2T3, KANK4, YAP1, ARPC1A, TACC1, ANXA5, SBNO2, NRDC, ITGB1, DMD, SEC31A, USE1, KATNBL1, HFE, SPINT2, ME1, LYSMD3, TBL1XR1, MAPK10, ODR4, NPR3, PDXDC1, EIF2A, RNFT1, SLC41A2, DDR1, VEGFB

Column: supp_gkw263_nar-03094-met-n-2015-File009.xlsx-Table_S4-Unnamed_13
Caption: SUPPLEMENTARY DATA
Genes (1011): HGSNAT, NRP1, ANKRD17, CDH5, ARL6IP5, BTBD1, MYB, ASPH, KATNAL1, TSPAN3, ITGB1, CD164, IKZF3, ASAH1, PHOSPHO1, NF1, FCGR2B, ACTB, DHDDS, ACO1, LMO4, CLEC18C, WAC, ZC3H12D, IFIT2, FYTTD1, NET1, PXDC1, RPL30, SARAF, C3, ST13, DYNC1LI2, ATP6V1B2, ZNF410, PLA2G12A, CPPED1, PTPRM, PTRHD1, MAOA, CHL1, NOL4L, RBMS3, OLA1, SPARC, VWF, RNF212, DCBLD2, PWP1, IGF1, GYG2, CAP2, ANAPC13, TBL1XR1, SEC63, YME1L1, WWC1, ZBTB44, ITIH5, CDK19, OVCH1, DHCR7, CAV1, TC2N, TWSG1, PHF11, CCN1, C14orf39, KATNBL1, GCNT4, SORT1, CNIH4, CCAR1, ITGB5, PPP2R2B, ZNF544, PDCL3, RPL32, COL3A1, SEMA3C, TPRG1, SBNO2, IFT22, PIGF, MS4A3, SERPING1, AHNAK, TM9SF3, USE1, HMGN3, SNCG, RGL4, AP3M2, NRIP1, MLKL, CLSTN2, NLGN4Y, CANX, MXD3, AP3S2, PSMC2, ZC3H15, MORF4L2, MYCBP2, PXDN, ST3GAL2, ATP5MK, APCDD1, PRXL2C, FAR1, CMTM2, VOPP1, WDPCP, SLC41A2, CAB39, TOM1L1, NAV2, EPHA4, H3-3A, HMGN1, PCM1, SAR1A, CDH1, SFXN5, CNRIP1, MSH3, S1PR5, KIFAP3, PTPRF, CEP120, NT5C3A, FERMT2, TRIM58, VGLL3, CD81, PIP4K2A, AURKA, NOTCH2, SHOX2, PRDX4, EMC7, NRDC, ACACB, HSPD1, DST, PDIA6, UGP2, SLC66A2, RWDD4, PEX2, CCND3, CYRIB, ZC3H6, CPED1, AARS1, CHRDL1, PHLDB1, GTF3A, CCR7, ACP3, SYNGAP1, NDUFB6, RPL4, HSPE1, ANTXR1, FUBP3, EVI2A, DENND4C, TMEM98, ELOVL5, SGCE, NEMF, CCT7, FAM13A, RPS13, ECHDC1, ANKRD13A, CDC42, MFAP5, ZNF532, AMD1, PTPRA, SLC47A1, APBA2, PIK3CD, MTA3, AGBL1, LYST, FAM117A, ADGRG3, NFIB, EIF5, SCLT1, ACTR6, PSMB9, OXCT1, RPLP2, LPAR6, DEPP1, EMC3, TMEM40, CYRIA, HSPB7, EFNA5, PFKFB3, TKT, SAFB2, ITM2B, PLIN1, PTCH2, PRPF3, NCKAP1, DMD, SEMA4A, C1RL, HEMGN, NFIA, USP9X, PDZD11, MMD, COX7A1, CHCHD2, CAV2, ALDH1L1, SLC37A1, GCLC, SLC6A12, KANK2, RAB27A, CCM2, AP4M1, REEP3, FKBP7, PTPN13, TRMT61B, MGAT1, OLFML1, GRK2, EPAS1, CD6, TREML4, CNOT8, NRCAM, CCDC69, LPP, MRPL51, IL1B, NAP1L4, MBNL1, SEC31A, TVP23B, COBLL1, RRAGC, THOC7, RHOBTB3, NIPSNAP3A, FASN, SELENOW, SLK, SEMA4B, PPP6C, SPOCK1, PRAM1, CD38, ANKRD55, BASP1, ELOC, GPATCH11, AZGP1, TBC1D9, GPX3, TCERG1, GIMAP5, FBN1, VPS13C, COPS7A, INPP4B, DCN, B2M, GPC3, TMEM59, GDI2, KRCC1, SPX, ACTN4, STXBP1, PCNP, PTGER3, LPAR5, EID1, KLHL24, ETFDH, CD8B, ECT2, ADD3, ZNF217, CDO1, ANXA3, SZRD1, LGALS1, SLC26A6, PPP1R14A, CUL4A, GPNMB, ALAS2, PDE7A, PDCD6IP, LTBP4, CCAR2, MAPKAP1, TLN2, FFAR4, PTK7, MEIS1, GGCT, CFAP92, FBXO8, RETREG1, CFAP70, TUBB2A, CDC42BPB, KPNA4, CD36, S100A10, ANXA11, C1S, FGF2, NTRK2, ZNF189, PRKAG1, PARP14, GSTM5, RTN3, EIF4E3, ETFRF1, COL17A1, GNLY, LRIG3, ZSCAN31, CEACAM3, RNFT1, FSTL1, ACSL1, APLP2, TXNDC15, ADIRF, ADI1, PCMTD1, NF2, WAS, SPINT2, CCDC3, RABL3, CALCOCO2, CAST, PLAAT3, KCNQ1, PRPF40A, FKBP1B, CLCN3, ATXN10, ARHGEF6, TMED10, ST7L, RDH10, DOK3, LTF, CREB5, CBFA2T3, MGST1, LYSMD3, PIP5K1B, NID1, ESYT2, MCAM, GINM1, ZNF595, ELAPOR2, SPRY4, FABP4, ATP2B4, SH3TC2, FNDC3B, CEPT1, NAB1, PSMC6, ANKIB1, UBE2D3, TMEM37, ELL2, TAX1BP1, SIX1, AMOTL2, FAM3C, ATOSA, EBF1, KAT2B, GOLIM4, PSIP1, RNF38, FILIP1L, EIF3E, DROSHA, SHOC2, SLC39A9, MYL9, SLC4A10, RBM25, MTIF3, PSMD12, OLFM1, APOLD1, NUP58, GNA11, CTTN, ANOS1, TMEM14C, ENPP2, PRSS23, PDE3B, OCIAD1, TCEA3, ARHGAP30, EYS, TMEM230, SOS1, SLC4A1, IL32, ANXA7, ADK, C1orf54, DYNC2I1, DZANK1, CAPZA1, FBXO9, THSD7B, C8orf74, CLU, MRPL37, TTC17, OSBPL8, SNCA, LOXL1, STAG2, ARF4, UROS, SKIL, PARP15, STK26, COPS2, MRPS15, ATMIN, IRAK3, RRAGD, HDLBP, PTGR1, TTC3, REEP5, ARPC2, CFLAR, RPL35, HINT1, NDUFB3, MANBAL, TMEM62, FMOD, ZPLD1, MICU2, LPCAT2, TRDN, SUMO1, KTN1, PALM2AKAP2, MAPK10, SH3D19, IGLL5, IL7R, QDPR, PCK1, RBP4, HTRA1, SMIM14, DENND1B, RPL23, SPTAN1, CORO1A, KDM2B, RIN3, SBDS, LRP1, ZBTB49, FCER2, LRRC34, SGCB, TMEM64, BPI, GPD1, SIAE, SLC26A8, SRPX2, LDB2, FAF1, PPP2R5A, ITGB7, COPZ2, CLPTM1L, TBX2, EGLN3, ZMYND11, FAM13B, EFCAB14, ACSS2, NOSTRIN, OPTN, ARHGAP20, LBH, OSBPL1A, UNC13D, GTF2F2, PMP22, SEC11A, PHF10, NDUFAB1, DYNC1I2, HSD17B12, CCNG1, IKZF1, MAP1B, TMLHE, PRDX3, ABCC9, SLC25A16, HACD2, SNRPE, SSR1, TM7SF2, S100A8, PCBD1, CALD1, FPR1, RANBP17, FYB1, OSTM1, MPZL1, PAAF1, PDIA3, ASAP3, NUB1, CD300E, ZNF568, POLN, PTPRS, COL1A2, PTPRB, SIK2, ITGB3BP, KANK4, ADGRE3, SNTA1, LETM2, TMEM9, SYTL2, SULT1A1, CEBPZ, CHD9, GTF2I, UBXN7, RDX, TNS1, BMP4, ABI3BP, ME1, DMAC2, SREK1IP1, MID1, ALDH1A1, SCARB1, SMAD5, PAM, ACER3, PTPRE, ODR4, ARL8B, CTNNAL1, ADTRP, IFI27, SSR3, GNAS, CAPZB, SELENOP, NCOA4, RWDD1, FUNDC2, CALB2, CD5, CFH, RASGRP1, MYBL1, CMC1, GAREM1, ZNF141, MYH10, TMEM245, DPP4, RTN4, WWOX, NPR3, SLC20A2, RPS6, FAT1, RAI14, CYB5A, CTNNA1, ALPK1, GKAP1, GNAI3, YPEL2, PSME3IP1, AKT3, WDR48, ZNF680, EHBP1, HSPA8, NACA, EEF2, SPTBN1, CD55, IGSF6, LPL, NDUFAF6, KMO, ASAP2, LOX, RAB6B, DNAJA1, EMC2, HIPK3, CDKN2C, TOR1AIP1, RAN, GCA, ZCRB1, AFG1L, FBXO3, RND3, SERINC3, DDR1, IMMP2L, GRK3, PRRG4, RPL7A, DLG1, CLDN7, DENND10, HBD, NOX4, IGF2BP1, RASGEF1B, TSPAN12, EIF3A, IRAG2, CDKL1, SLC2A4RG, TUT7, CCDC40, PRAP1, AFDN, KANSL2, DAPP1, NOVA1, NLRP1, SCUBE2, NDUFAF4, CACNA1E, FOXN3, ANXA2, PICK1, TRAPPC12, SERPINF1, CD247, GHR, NELL2, PARVA, DMAP1, LIPE, CCDC47, TUBB1, PDZD2, TANK, NOTCH3, ZFAND6, PDGFC, PIK3CA, USP33, TM9SF2, RNF180, SMC1B, ABTB1, ZNF655, MRC1, OGFRL1, TGFBR3, RPL9, CNIH1, AIFM2, TIMM23, GSN, FCGR3B, ACADL, CORO2B, ZNF507, SLC24A4, CTTNBP2NL, MDFIC, ADH1B, EIF5A, TMOD3, PRKAR1A, GALNT2, CNN3, NLRC3, NECTIN3, OSBP2, FAM114A1, MSRB3, PLEKHA2, CIDEC, PYGL, NQO2, ADAM12, PPP1R1A, TTC12, CPM, HSPA9, FHL1, ST14, FMO2, ARHGEF12, CFAP36, IPO5, PLCXD2, SNX5, A2M, UBE2Z, HADH, TFPI, YKT6, CAP1, POLD3, HBA1, EPB41, RMDN1, BPNT2, UBAP2L, YWHAB, MRPL42, PCYT1A, RNF170, S100B, PRXL2A, PPP6R3, ANTXR2, DNAJC13, ANKMY1, TLR10, PDXDC1, EIF4E, ROCK2, GYPE, GPSM3, CDKN2B, CTSS, SCP2, TFE3, CXCL14, DTWD2, GSKIP, LHFPL6, BBIP1, SLC38A1, IMPACT, AKAP12, NRP2, APOD, TRERF1, SNX10, BHLHE41, BTBD2, SETD3, SPP1, AAK1, SIM1, LAMC1, SLC25A37, METTL2B, MYL12A, EPB41L2, ZMYM4, CHST11, LAMB1, PRKACB, MXRA7, PTGFRN, C7, VEGFB, ARFIP1, PTGS2, PLRG1, ZMYM6, ADGRF5, PDGFRA, HADHB, SNX2, GPAM, CCDC50, LAIR1, HSDL2, RPL15, MTMR11, SNX13, DENND1C, PRDX6, FGFR2, XPO1, IFI27L1, TMEM135, SRPX, FBXL2, PROK2, EIF4G2, YAP1, CSDE1, CADPS2, LRP6, BLTP1, ENPP1, G0S2, MYL6, METAP2, RPL18, CPNE5, LIMCH1, NR1D2, ATP13A3, MEI1, GPR34, SFT2D1, OXR1, SLIT3, ANO3, HECTD1, CYP4F3, RBM4, CD59, DDR2, RCOR3, CEACAM8, CDC25C, HFE, RAB2A, PSMB5, POLR2K, IGFBP5, EMP1, MORF4L1, RAB1A, ANXA6, ANXA5, PDE3A, HOOK2, NQO1, CD226, SAMM50, CYTIP, USP53, GPD1L, SCML4, EIF2A, PRKCB, CAPG, BRWD1, PPP2R1B, RIC8B, PTPN21, FNDC7, VPS35, DOCK1, SMARCA2, RAD51C, CTSC, CPE, DNASE1L3, OBSCN, PSMB1, PHTF2, ANXA1, PLAAT5, YLPM1, LIFR, NUCLEOLIN, LAMA4, SMARCC1, LRBA, NEK7, SLC46A2, RNF213, SNX19, TBXAS1, SH3BP1, MS4A6A, ALDH2, DDX60L, DLD, PLCL2, LDHA, CELF2, NDUFS6, PHYKPL, SLC1A3, STX18, ANO2, SEC61B, STPG1, TCF4, ARPC1A, RIDA, PZP, CDC42SE2, DYRK2, CALM1, RPS14, DYNLT3, ATL2, IARS2, KCNMB1, IPO7, NLRP12, RHOA, CDON, CEP112, COL15A1, GSTM4, COP1, CRYAB, SLC35F5, SNX6, TIE1, SAMD3, TMEM63B, SLC24A3, CPNE3, ATF4, PTPN11, PSMB7, MMUT, MPC1, MAN1A1, EIF3M, PSMD1, TREML2, GGH, G6PC3, FN1, SDCBP, NFIC, HNRNPK, TBX15, RETSAT, ZNF91, ROBO1, ADGRA3, SLC19A3, SMUG1, PRKAR2B, COL4A1, SLC7A10, QTMAN, ADA2, FRMD4A, VMP1, TAF9B, RPS17, BMPR1A, KCNIP2, CD96, SORBS1, CLASP2, EFEMP1, LSM5, NFIX, DUSP5, ATL3, NECAB3, PDE4DIP, MEIS3, IGSF10, CAMK2D, ARHGEF25, PPP2R5C, DRAM2, LDHB, TACC1, MKNK1, BTG1, TMEM106B, CCDC80, SULF2, GSPT1, RPN2, UXS1, MATN2

Column: supp_gkw263_nar-03094-met-n-2015-File009.xlsx-Table_S5-Unnamed_1
Caption: SUPPLEMENTARY DATA
Genes (19): TMEM245, VCL, STK40, CAPZB, TTC17, R3HDM1, WDR7, SRSF5, UBE2D3, STAU1, CCDC47, DPF2, RAB6A, NQO2, CSDE1, RBM25, MICU1, ANXA7, ATXN2L
